Paper: PMC8671392
Source: Rummagene, which extracts columns of genes from supplementary tables. Genes are given as human symbols even where the study used another organism, and not in the table's order.

Column: 41598_2021_Article_3433.nxml--Unnamed_0
Caption: Groups 1 and **2**  Variation of medians and standard deviation of cytokines in aqueous humor in the initial time of treatment (D1) and after treatment (D3) for groups 1 and 2Median variationIL-1IL-6IL-8IL-10IL-12TNFVEGFb-FGF
Genes (5): IL10 IL1B IL6 TNF VEGFA
